Gene lists read by software from the paper's tables and supplementary files (Rummagene). Names were converted to human gene symbols, whatever the organism studied; row order is not kept.

Genes (6): COX5A CCNL2 LIPG SI RPS19 PC
Column: antioxidants-12-00913.nxml--TPC
Caption: phenolic compounds, with the values of these correlation coefficients displayed in Table 6 and **Table 7**  Correlation coefficients (R) between total phenolic content (TPC) and individual phenolic acids (GA, VA, SI, PCA, PCEE, HB, EL, HCA, CA, FEA, CHA, NCHA, PKA and SI), total derivatives of benzoic acid (DBA) and total derivatives of cinnamic acid (DCA) in the selected Sorbus cultivarsDerivates of benzoic acidGAVASIPCPCEEHBELDBA

Genes (8): RPS19 SI PC CCNL2 LIPG COX5A FLVCR1 TCFL5
Column: antioxidants-12-00913.nxml--Unnamed_0

Paper: PMC10135960
